Paper: PMC10928377
Gene lists read by software from the paper's tables and supplementary files (Rummagene). Names were converted to human gene symbols, whatever the organism studied; row order is not kept.

Column: mmc6.xlsx-ISGs-Unnamed_1
Genes (572): ENDOD1, IRF9, DHX58, TMEM126B, TLK2, COASY, HK2, PARP14, FNBP4, NME7, SELL, SP110, ABCC1, ISOC1, RTP4, MIA3, IL4I1, TMCC3, MX1, OGFR, OPTN, SAV1, CSF1, CDC25B, EIF2AK2, BLVRA, TRIM21, COQ10B, RRBP1, SLC25A28, SCAPER, PKN2, RNF114, SMCHD1, ATP13A2, KIF23, ARL5A, MSL3, LUZP1, PTPRA, USPL1, LNPEP, TRIM26, UNC93B1, AKAP7, TMBIM1, PSME1, CITED2, FEM1C, SETDB2, FMR1, PHACTR2, TLR3, SLC25A22, MCL1, TMEM50A, FAM111A, ANTXR2, GPR155, STK24, NMI, VCPIP1, CD40, RALB, ATP13A1, DCLRE1C, SRGAP2, ATF3, PYHIN1, IKBKE, HSH2D, SRBD1, TXNIP, PLSCR1, AZI2, RBCK1, NOD2, MORC3, EFR3A, RAB8B, LRBA, SLC41A2, ABCD1, ZC3HAV1, CAPN2, RASSF3, MLLT3, GCH1, PLEKHA2, SGMS1, MIER3, GTF2B, RUSC1, MX2, SNX10, APPL1, KIF13B, PTGER2, FBXO39, MPP1, BAZ2A, ISG20, UBE2S, PHF11, SP100, CSRNP1, LYST, TNFSF13B, ZFP36, GLRX, RBM43, ADAP2, RNF138, PHACTR4, ACOT9, XAF1, USP42, HIRA, STK4, PSMB8, RABGGTA, P2RY13, TOR1AIP2, CASP8, PIGB, CUL4B, RNF144B, SAMD9L, DAXX, TBK1, UBA6, PLAC8, ITM2B, DOCK8, CNP, STARD3, NINJ1, GBP6, NAMPT, ANXA1, CTSS, RASGEF1B, AIM2, BSCL2, CD163, GALNT10, CD69, IL15RA, SMG7, PCMTD1, CPEB2, TAPBP, ANKIB1, TRPC4AP, GIMAP8, EHD4, FGL2, NUP205, PTK2B, TOR1AIP1, LMNB1, TRIM14, DENND3, PDE4B, STX17, SOS1, RNF34, SFT2D2, TOR3A, PSMB9, GCA, SIDT2, MTMR1, TSPAN14, SGPP1, SRGN, CMKLR1, BET1, B2M, GPR171, ARHGEF3, GCNT1, ISG15, CD86, TICAM1, ATP10A, VAV3, HEG1, SLFN5, TNFSF8, ITGAL, CXCL10, SAP18, ITPR1, PSMA3, CCNL1, LCP2, SNX2, PARP8, SIGLEC1, NHLRC3, CRLF3, DERL1, RNF19A, TIPARP, CCNYL1, SUB1, PHYH, RIPK2, STAT1, PARP11, LIMD1, CCRL2, GTPBP2, SOCS1, ADM, STK40, TMEM140, DAPP1, CXCL16, CAST, TLE3, KAT2B, SLC31A2, IRF2, ATP6V1H, BAG1, FGD2, PLEKHO1, NLRP3, NAPA, GSTO1, FAABTP, ARHGAP27, TRIM25, RICTOR, ETV6, KLF13, IQGAP2, GRK5, MYD88, TMEM123, CASP3, SLC8A1, C2CD2L, RGS1, OAS2, CASP1, KBTBD2, RRAGC, IFI44, RSAD2, TMEM63A, CKAP4, TTC39B, PRKCD, FYTTD1, CASP7, FCHSD2, ITPRIPL2, HELB, LRSAM1, C3AR1, SIAE, SERPINB9, GNA13, MED25, GTPBP1, DPP4, BLZF1, IFIT2, INPP5D, PNPT1, RSBN1L, CTSO, N4BP1, ASCC3, PMAIP1, TLE4, MVP, MFN1, TGFB1, ARHGAP15, CCR1, DENND5A, UBP1, FAM168A, CAPZA2, PRKD2, SP140, CHIC1, SETX, ADAM17, CMPK2, WSB1, CLIC4, CD83, TMEM51, SPHK1, ARL5B, MCOLN2, SAT1, LPIN2, VEZF1, MYCBP2, RNF19B, PARP9, CD68, IFIT1, NXF1, MYOF, NLK, TMEM219, STX11, PSMA4, RTF1, STK3, ABTB2, ZCCHC2, RABGAP1L, TMEM106A, BRCA2, RBBP6, QSER1, LGALS8, TNFSF10, VCAN, GPR141, AIDA, LGALS3BP, DMXL1, SLC23A2, CAMKK2, DNAJA1, MBD5, B4GALT5, MTM1, IFIT3, RASA3, RERE, BST2, CD80, FNDC3A, FOXN2, OTUD4, GPBP1, PGAP2, SAMHD1, STAT2, EPSTI1, GLUL, SMARCA5, TOPORS, OAS3, TDRD7, IFI35, MAP3K8, MIER1, LYN, LRRCC1, GPD2, FBXO7, LIPA, CYBB, TIA1, IRF1, GCC2, DENND1B, VPS54, KPNB1, DECR1, NOTCH2, MITD1, RIPK1, SASS6, CIRSR, HPSE, ADAR, NEDD1, TMEM60, CCL5, ERP44, TAF1B, GPR82, STOM, DOCK5, EXTL3, ZNFX1, ELMO2, RPS6KC1, SPATS2L, LAP3, AFF1, RFC3, SLC25A24, LARP1, UBE2E1, NSUN3, KLF6, CDC73, AGRN, SLC44A2, TANK, GCLC, NRIP1, PRKCE, TNK2, GBP3, WDFY1, ARHGAP25, GRAMD1B, PIK3AP1, STARD5, NCOA2, FPR3, DUSP5, TRAFD1, USP15, ABI1, PGD, RANBP2, GSDMD, CCL3, PFKFB3, CCDC6, PML, PGAP1, XRN1, ANKFY1, MAX, BBX, RIGI, PRKX, CD38, WIPF1, IRF7, CASP4, BAZ1A, DCK, SNX6, CUL1, NCOA7, PPM1K, NOD1, DCP2, PARP12, BLOC1S3, MLKL, ARHGAP17, DCP1A, LY96, C1GALT1, CCNJ, USP33, RNF213, ST3GAL5, GADD45B, STAMBPL1, DRAM1, HBP1, ARHGAP12, UVRAG, NBN, ARL6IP6, MBNL1, EIF4E3, CHMP5, DOCK7, PSMB10, ATP6V1D, IL1RAP, DEK, PDK3, BMPR2, CD164, RASGRP3, TRIP4, N4BP2L1, SYNJ1, CD2AP, MARCKS, ZBP1, CYTIP, CCL2, YME1L1, STAP1, SAMSN1, PATL1, IL15, UBXN2A, CD274, NADK, RELL1, HERPUD2, TRA2A, XIAP, SH3BP2, ECE1, CSRNP2, ACSL1, TMX1, TINF2, MEF2A, EXOSC9, FLI1, RAB12, HIVEP2, VRK2, DTX3L, ADCY7, KYNU, SIPA1L2, UBE2L6, TMEM62, STAT3, CXCL9, B3GNT2, CISD2, NT5C2, NCOA1, RNF149, GNB4, C1GALT1C1, JAK2, AKNA, NUB1, IL1RN, POLA2, DDX60, XRN2, TXNDC16, RHOU, SLC7A7, TRIM56, ATXN7L1, SPTLC2, USP28, SLAMF7, ZFYVE26, AGPAT3, NUDCD1, RAB3GAP1, DDX3X, UBE2Z, BARD1, EXOC6, CFLAR, NAGK, UTRN, NCEH1, RAB24, ITGB7, FBXO6, SCARB2, USP25, MOV10, MUC1, P2RY14, YEATS2, NFE2L3, CYLD, NLRC5, PSME2, SLC15A4, ELF1, MGAT4A, TNF, SEMA4D, DNAJB4, RHBDF2, PCGF5, CD47

Column: mmc6.xlsx-Fig5D_RV_ISGs-Differentially_expressed_ISGs_in_the_right_ventricle_tissues_infected_by_different_SARS-CoV-2_strains
Genes (94): P2RY13, PTK2B, FGD2, UBE2S, DUSP5, ISG15, IFI35, MCOLN2, GCA, ITGAL, NCEH1, TLR3, ATF3, CCL2, CCRL2, CXCL16, AKNA, PFKFB3, SH3BP2, SOCS1, CXCL9, GADD45B, IRF7, RNF144B, AGPAT3, RELL1, RHBDF2, KIF23, PTGER2, BLOC1S3, TTC39B, ZFP36, GBP6, CYBB, RASGEF1B, GPR82, ZBP1, TMEM219, PLSCR1, PMAIP1, TXNIP, CNP, PSME1, SIGLEC1, IL4I1, ADM, CD83, NADK, CD40, ADAP2, SELL, MARCKS, PRKX, CCL5, ARHGAP27, SLAMF7, PLAC8, B2M, TGFB1, EPSTI1, CXCL10, RABGAP1L, BAG1, PSMB10, PIK3AP1, USP28, MX2, MUC1, PYHIN1, CD163, ATP10A, HSH2D, IL1RN, NINJ1, TRIM56, CITED2, C3AR1, LCP2, UNC93B1, DAPP1, SIAE, KYNU, LGALS3BP, RTP4, TNFSF8, RGS1, MAP3K8, NOD2, IKBKE, CSRNP1, PSMB9, SPHK1, ITPRIPL2, IL15RA

Column: mmc6.xlsx-Fig6D_Blood_ISGs-Differentially_expressed_ISGs_in_the_blood_tissues_infected_by_different_SARS-CoV-2_strains
Genes (202): ITM2B, MX2, MBD5, DRAM1, ARHGAP15, DDX3X, MEF2A, C1GALT1C1, UBE2L6, PTK2B, ITGB7, IFI44, KLF6, TIPARP, PML, P2RY13, SIGLEC1, VCAN, FAM111A, PCMTD1, DCK, SPHK1, CD274, N4BP2L1, USP25, NMI, PFKFB3, CTSO, FOXN2, MX1, IFIT3, MOV10, IL1RAP, CCNL1, CDC25B, DAPP1, PKN2, CSF1, RNF149, COQ10B, VCPIP1, FGD2, EXTL3, DNAJB4, RSAD2, RIGI, IFIT1, LRRCC1, JAK2, BST2, N4BP1, GNB4, ANXA1, DTX3L, ABI1, CCNYL1, ISG15, PLSCR1, CMPK2, RALB, TBK1, ACSL1, SAMSN1, DECR1, TXNDC16, CISD2, BLZF1, NSUN3, SELL, LMNB1, ISG20, FGL2, TXNIP, RASGEF1B, ANTXR2, ATP13A1, SNX2, AKAP7, ATF3, KAT2B, EIF4E3, CNP, TMEM219, IL1RN, OAS2, VRK2, ITPRIPL2, USP15, TMEM140, FBXO7, TANK, KBTBD2, SLC25A22, PARP14, BET1, CCL5, PCGF5, NFE2L3, GBP3, ATP13A2, FMR1, SRGN, DENND3, CCR1, SNX10, CD2AP, MCL1, C1GALT1, TNFSF13B, MTM1, ABCD1, EIF2AK2, NAMPT, NRIP1, STAP1, IRF7, TNK2, NT5C2, OAS3, TMEM51, ADM, LGALS3BP, EXOC6, SP100, CPEB2, GBP6, ECE1, ABTB2, FBXO6, PDE4B, PARP9, SMARCA5, SIPA1L2, AIM2, APPL1, RHOU, CASP3, ARL5B, CAPZA2, CTSS, HELB, CUL4B, LY96, SAMD9L, SERPINB9, BAZ1A, IFIT2, SASS6, RANBP2, CXCL10, RHBDF2, TLR3, NBN, AGRN, IFI35, CD164, LYST, TMEM62, CCL2, UNC93B1, NEDD1, TNFSF10, KYNU, RNF138, NAPA, SMCHD1, SYNJ1, MPP1, MARCKS, DOCK5, OGFR, SAT1, SOS1, SETDB2, GCC2, RAB8B, RABGAP1L, RABGGTA, SOCS1, DDX60, TMEM123, SLC41A2, GSDMD, MORC3, RBCK1, SLC31A2, C3AR1, UBE2S, RICTOR, DUSP5, LYN, DEK, DHX58, USPL1, FEM1C, GPBP1, GCA, NCOA1, MIER1, DOCK7, CIRSR, P2RY14
